Paper: PMC8502801
Gene lists read by software from the paper's tables and supplementary files (Rummagene). Names were converted to human gene symbols, whatever the organism studied; row order is not kept.

Column: fnut-08-650975.nxml--Unnamed_0
Caption: targets (p < 0.05) regulated by GD compared with OF zebrafish are listed in **Table 2**  Top 15 protein expression targets regulated by GD in OF zebrafish compared with those of OF zebrafishbHLH factorHOXB1NRP1NR4A1PolysomeACTA2UCP1MAP2PDGFRBCD44UCP3TUBB3GAP43FOXP1
Genes (12): ACTA2, CD44, FOXP1, GAP43, HOXB1, MAP2, NR4A1, NRP1, PDGFRB, TUBB3, UCP1, UCP3
